Paper: PMC7474375
Source: Rummagene, which extracts columns of genes from supplementary tables. Genes are given as human symbols even where the study used another organism, and not in the table's order.

Column: OMCL2020-2974268.nxml--Top_20_biomolecules
Caption: the immune biomolecular network of SQD syndrome and their biological functions are listed in **Table 2**  Immune-related nodes in the SQD syndrome biomolecular networkPIK3R1MAPK14LCKJUNGRB2MAPK1AKT1MAPK8SMAD3FYNRELAHSP90AA1CTNNB1SHC1TGFBR1JAK2FOSMAP3K7NFKB1MAPK3
Genes (20): MAPK1, FOS, MAPK14, HSP90AA1, LCK, CTNNB1, GRB2, MAP3K7, TGFBR1, JUN, FYN, SHC1, AKT1, JAK2, SMAD3, RELA, MAPK3, MAPK8, NFKB1, PIK3R1
